Gene lists read by software from the paper's tables and supplementary files (Rummagene). Names were converted to human gene symbols, whatever the organism studied; row order is not kept.

Genes (103): ABCA4, ADCY9, AGAP1, AKR7A2, AKR7A3, ALKBH5, ARHGEF12, BCR, BIN3, BPIFB2, C1orf52, CARD14, CCNY, CD55, CFAP74, CNTNAP2, CNTNAP3, COL4A2, COPS7A, COXFA4L2, DGUOK, DNAJB6, DNM1, FASN, FBXO27, FNDC3B, GAA, GABRA2, GABRP, GALNT18, GFOD1, GPR83, GPR87, GZMK, HAAO, HDLBP, IFFO1, KCNV2, KIAA0753, KLHL17, KRTAP27-1, KRTAP5-7, LDHC, LIPJ, LMBRD1, LMF1, LTBP2, LYNX1, MAD1L1, MAGI2, MAL2, MUC5B, MYOCD, MYOZ3, MYT1, NAP1L1, NOD1, NOTCH1, NPSR1, OR4D1, OTUB2, PADI2, PAQR6, PASK, PDZK1IP1, PIEZO2, PLA2G4E, PPP1R9A, PRCP, PRDM16, PSD4, PSMB9, PTPRN2, RABGAP1L, RASA3, RBFOX3, REEP1, RETREG1, RNF213, SHANK2, SHISA5, SLC30A5, SLC47A2, SLC66A2, SLIT3, SOS1, SPACA7, SRD5A3, STK25, STK32B, TIMP2, TMEM240, TP53I11, TRAPPC9, TRPV1, TSPAN18, TSPAN9, TTC23, TUB, UVSSA, WDFY4, WDR82, ZFYVE28
Column: pone.0186150.s007.xlsx-182sitesAnnotation-Unnamed_23
Caption: 182 had SNPs located at C or G according to the 1000 genomes project (**S6 Table**)  List of SNP-CpG sites that showed differential methylation levels between good responders and poor responders.(XLSX)  Click here for additional data file

Genes (10): CARD14, DNHD1, GALNT18, GPR83, GPR87, LDHC, OTUB2, OTX2, PRRC1, SRD5A3
Column: pone.0186150.s002.xlsx-Sheet1-Unnamed_2
Caption: PyroMark MD 1.0 (Qiagen). Pyrosequencing assay design and genomic coordinates are as documented in **S1 Table**  Primers used for pyrosequencing and the CpG and SNP sites interrogated.(XLSX)  Click here for additional data file

Genes (14): ADAM23, ARL14EP, COL13A1, CYP4V2, DNHD1, GNAS, JPH3, LDHC, PKNOX1, PLA2G4C, PRRC1, RNF126, SLC9A1, VIPR2
Column: pone.0186150.s006.xlsx-site32withAnno_csv-Unnamed_7
Caption: DNAm levels were sufficient to completely separate the two responder groups (Fig 3A and **S5 Table**)  List of non-SNP CpG sites that showed differential methylation levels between good responders and poor responders.(XLSX)  Click here for additional data file

Paper: PMC5640236
